Paper: PMC10774069
Gene lists read by software from the paper's tables and supplementary files (Rummagene). Names were converted to human gene symbols, whatever the organism studied; row order is not kept.

Column: OncolRes-32-30969-s001.docx-0-Gene
Caption: 200 genes associated with oxidative stress
Genes (25): MRPS30 COX8A SUCLA2 NDUFB3 ATP5PB BDH2 TIMM50 COX5B NDUFS1 ATP6V1C1 UQCRC1 AFG3L2 ABCB7 MRPL11 LDHB SDHD GRPEL1 ETFDH DLAT PDHB IDH2 ATP5F1D NDUFA5 POR NDUFV2

Column: OncolRes-32-30969-s001.docx-0-Gene_1
Caption: 200 genes associated with oxidative stress
Genes (25): MRPL15 HADHA ATP5PD PDHX FDX1 ACAA1 SLC25A11 COX6A1 UQCRC2 PRDX3 NDUFA6 NDUFS2 LRPPRC SUCLG1 CASP7 ATP6V1D NDUFB4 NNT IDH3A MTRF1 CPT1A ATP5F1E TIMM8B AIFM1 DLD

Column: OncolRes-32-30969-s001.docx-0-Gene_2
Caption: 200 genes associated with oxidative stress
Genes (25): ATP5MC1 RETSAT IDH3B UQCRFS1 FH NQO2 NDUFA7 MTRR MAOB SUPV3L1 COX10 ATP5PF NDUFB5 CS MRPL34 COX6B1 ACAA2 DLST HADHB PDK4 SLC25A12 ALAS1 TIMM9 NDUFS3 ATP6V1E1

Column: OncolRes-32-30969-s001.docx-0-Gene_3
Caption: 200 genes associated with oxidative stress
Genes (25): TOMM22 MRPL35 IDH3G NDUFA8 ATP5MC2 COX11 COX6C NDUFB6 ATP6V1F FXN SLC25A20 CYB5A OAT RHOT1 ACADM ECH1 SURF1 MDH1 ALDH6A1 MTX2 NDUFS4 HCCS ATP5PO PDP1 UQCRH

Column: OncolRes-32-30969-s001.docx-0-Gene_4
Caption: 200 genes associated with oxidative stress
Genes (25): TCIRG1 ATP6AP1 NDUFB7 CYB5R3 NDUFA9 NDUFA1 SLC25A3 UQCRQ ATP6V1G1 GLUD1 IMMT MDH2 MRPS11 ACADSB OGDH HSD17B10 PHB2 NDUFS6 RHOT2 TOMM70 COX15 ECHS1 COX7A2 ATP5MC3 ATP1B1

Column: OncolRes-32-30969-s001.docx-0-Gene_5
Caption: 200 genes associated with oxidative stress
Genes (25): ISCA1 GOT2 ATP6V1H ECI1 CYC1 COX7A2L VDAC1 HSPA9 MRPS12 ATP5F1A TIMM10 ATP6V0B SDHA PHYH ATP5ME MFN2 OPA1 NDUFA2 NDUFS7 NDUFAB1 NDUFB8 COX17 ACADVL SLC25A4 UQCR10

Column: OncolRes-32-30969-s001.docx-0-Gene_6
Caption: 200 genes associated with oxidative stress
Genes (25): BAX ATP5MF PMPCA NDUFB1 ACAT1 NDUFS8 VDAC2 COX4I1 UQCR11 NDUFC1 SDHB ATP5F1B CYCS HTRA2 GPI ETFA OXA1L SLC25A5 COX7B ATP6V0C TIMM13 ISCU NDUFA3 MGST3 MRPS15

Column: OncolRes-32-30969-s001.docx-0-Gene_7
Caption: 200 genes associated with oxidative stress
Genes (25): TIMM17A MPC1 PDHA1 ATP5MG NDUFB2 NDUFC2 COX5A POLR2F VDAC3 ATP5F1C MRPS22 NDUFV1 SDHC SLC25A6 DECR1 LDHA COX7C ETFB IDH1 ATP6V0E1 BCKDHA COXFA4 UQCRB GPX4 ACO2

Column: OncolRes-32-30969-s003.docx-0-Tag
Caption: Results of differential analysis of oxidative stress genes in the GEO dataset
Genes (189): HSD17B10 IMMT TIMM17A FH ATP5F1D CYB5R3 HCCS COX7A2L UQCRH ATP5ME ATP5F1B MFN2 VDAC2 POLR2F SDHC TIMM13 IDH1 UQCR11 MAOB NDUFA8 ATP5MG ACADVL ISCU OXA1L NDUFC2 ATP5MC3 ATP6V1H COX11 MRPS12 DLD NDUFS8 NDUFB5 NDUFB7 SDHA IDH3G ATP6V1F HADHB AIFM1 ATP5MF VDAC3 COX4I1 UQCR10 PDK4 HADHA DECR1 COX8A NDUFB6 PDP1 SDHB ETFDH MDH2 GPX4 MGST3 MTX2 SDHD NNT TIMM10 ATP6V0B NDUFS3 ABCB7 GOT2 SUPV3L1 HSPA9 NDUFB1 MRPS15 SLC25A12 SLC25A20 ATP5F1E OPA1 OGDH SURF1 COX6C RETSAT ACAT1 BAX ATP5PF TOMM70 COX15 SLC25A11 LDHA NDUFS6 ACADM NDUFAB1 NDUFA7 FXN ATP5PD PDHB TIMM50 ATP5MC2 NQO2 COX7A2 NDUFA2 MDH1 NDUFA5 ACAA1 TOMM22 UQCRC2 NDUFS2 MRPS30 MRPL34 SLC25A6 COX7C LDHB NDUFB2 GPI NDUFC1 ATP6V0C AFG3L2 NDUFA3 ALAS1 UQCRB CYB5A ATP6V0E1 ECI1 RHOT1 ACADSB NDUFS1 SLC25A5 CPT1A NDUFB4 NDUFA6 MPC1 MRPL11 VDAC1 DLAT UQCRFS1 HTRA2 ISCA1 NDUFV1 TCIRG1 CYCS SUCLG1 CS COX6B1 ATP6V1G1 IDH2 TIMM9 CASP7 SUCLA2 ETFA PHYH OAT COX10 CYC1 NDUFA1 ATP5PO SLC25A4 MTRR COX6A1 PDHA1 ATP6V1C1 ACAA2 ATP5F1C SLC25A3 BCKDHA LRPPRC COX5B ALDH6A1 PDHX PRDX3 MRPS22 MRPL15 NDUFB3 FDX1 COX17 NDUFB8 GRPEL1 UQCRC1 TIMM8B RHOT2 IDH3B ATP6V1D ATP6AP1 ECHS1 COX7B POR PHB2 NDUFS4 MTRF1 DLST PMPCA ETFB ATP5F1A ATP5MC1 ATP6V1E1 ATP5PB GLUD1 COXFA4 UQCRQ

Column: OncolRes-32-30969-s002.docx-0-Gene
Caption: Results of differential analysis of oxidative stress genes in the TCGA dataset
Genes (200): COX4I1 TOMM70 ETFB NDUFS2 ATP5F1A ACADM PDK4 TIMM8B ATP5F1E MTRF1 ECHS1 ALDH6A1 PRDX3 MRPS11 ATP6V1C1 COX8A COX7A2L NDUFB7 SUCLA2 BCKDHA TCIRG1 ETFA NDUFB1 ATP5F1C NDUFB4 ATP5MF COX6B1 NDUFA9 SLC25A3 VDAC2 TIMM9 DLAT ACAT1 NDUFA3 ISCU PDHX ATP5MC2 SLC25A12 LDHB ECI1 OPA1 FDX1 SUCLG1 NNT CYC1 FXN AFG3L2 ALAS1 ATP6V0C GLUD1 ATP5PF ATP5MC1 IDH1 IDH3G UQCRB MTRR PDP1 MRPL35 IMMT ISCA1 SDHC ACAA1 SLC25A5 NDUFB8 NDUFB5 SUPV3L1 COX7A2 VDAC1 SDHA NDUFA5 SLC25A6 COX6A1 PHYH MRPL11 ACADVL MRPS15 NDUFA8 NQO2 NDUFV1 MTX2 TIMM50 ATP6V1H PDHB COX6C NDUFA2 NDUFB6 SLC25A4 CYB5R3 CPT1A IDH3A DLD GPX4 MRPS22 ACADSB ACO2 COX7C OXA1L NDUFB3 PDHA1 FH COX15 UQCRQ ABCB7 SDHD MGST3 NDUFS4 BDH2 MDH1 UQCRC1 CYB5A ATP5MG NDUFS1 TIMM13 TIMM10 NDUFB2 ATP5ME MRPL15 HTRA2 ATP6V1F COXFA4 ATP5PB NDUFC1 POR NDUFC2 NDUFS6 UQCRFS1 ATP6V1D UQCR11 GOT2 GRPEL1 OGDH NDUFA1 RHOT2 COX17 MAOB NDUFS7 ATP6AP1 CS ATP5F1D IDH2 SLC25A20 VDAC3 ATP6V1E1 MRPL34 LDHA UQCRH ATP5MC3 ATP6V0B DLST UQCR10 RHOT1 SLC25A11 PHB2 MFN2 ATP1B1 DECR1 HADHA TIMM17A HADHB UQCRC2 ATP5PO HSD17B10 OAT ETFDH ATP6V1G1 MDH2 ACAA2 RETSAT ATP5F1B ATP5PD TOMM22 NDUFS3 COX5B SDHB ATP6V0E1 COX10 POLR2F CASP7 HCCS IDH3B ECH1 CYCS SURF1 BAX MPC1 GPI NDUFS8 COX5A COX11 NDUFA6 MRPS12 NDUFA7 PMPCA NDUFAB1 COX7B NDUFV2 AIFM1 LRPPRC MRPS30 HSPA9

Column: OncolRes-32-30969.nxml--Symbol
Caption: gene expression was calculated using the 2−ΔΔCT method. The primer sequences are detailed in **Table 1**  Primer sequences for 5 signature genesMPC1Reverse primerCOX6CCYB5R3CASP7CYCSGAPDH
Genes (6): CYB5R3 CYCS MPC1 GAPDH CASP7 COX6C
